Gene lists read by software from the paper's tables and supplementary files (Rummagene). Names were converted to human gene symbols, whatever the organism studied; row order is not kept.

Genes (73): ALCAM, ANPEP, AXL, AZU1, CASP3, CCL15, CCL16, CCL2, CCL24, CD163, CD93, CDH5, CHI3L1, CHIT1, CNTN1, COL1A1, CPA1, CPB1, CSTB, CTSD, CTSZ, CXCL16, DLK1, EGFR, EPHB4, FABP4, FAS, GDF15, GP6, GRN, HSPG2, ICAM2, IGFBP1, IGFBP7, IL17RA, IL1R1, IL1R2, IL6R, ITGB2, KLK6, LTBR, MB, MEPE, MMP2, MMP3, MMP9, MPO, PCSK9, PECAM1, PGLYRP1, PI3, PLAUR, PON3, PRTN3, RARRES2, RETN, SCGB3A2, SELE, SELP, SFTPD, SPON1, SPP1, TFF3, TFPI, TIMP4, TNFRSF10C, TNFRSF11B, TNFRSF14, TNFRSF1A, TNFRSF1B, TNFSF13B, TREML2, TRRAP
Column: mmc1.docx-0-Abbreviation
Caption: Supplementary Tables S1–S5 and Figures S1–S8

Paper: PMC10006438
